Paper: PMC8972003
Source: Rummagene, which extracts columns of genes from supplementary tables. Genes are given as human symbols even where the study used another organism, and not in the table's order.

Column: mmc3.xlsx-AZ23-KINASE
Caption: Supplemental Table S2
Genes (121): ACVR1B AKT1 AKT2 AKT3 ALK BRAF BTK CHEK1 CHEK2 CLK1 CLK2 CLK3 CSF1R CSK DAPK1 DAPK3 DCLK2 DYRK1A DYRK1B DYRK3 DYRK4 EEF2K EGFR FGFR1 FGFR2 FGFR3 FGFR4 GCK GRK2 GRK3 GRK4 GRK5 GRK6 GRK7 HIPK1 HIPK2 HIPK4 IGF1R INSRR IRAK1 IRAK4 ITK JAK1 JAK2 JAK3 KDR LRRK2 LTK MAP2K1 MAP2K2 MAP2K6 MAP3K9 MAP4K4 MAP4K5 MAPK1 MAPK10 MAPK3 MAPK9 MAPKAPK2 MAPKAPK3 MAPKAPK5 MARK1 MARK2 MARK3 MARK4 MELK MST1 NEK1 NEK2 NEK4 NEK6 NEK7 NEK9 NUAK1 PAK1 PAK2 PAK3 PAK4 PAK5 PAK6 PASK PIM1 PIM2 PKD1 PKD2 PLK1 PLK2 PLK3 PRKAA1 PRKAA2 PRKG2 PTK2 PTK2B ROCK1 ROCK2 RPS6KA1 RPS6KA2 RPS6KA3 RPS6KA4 RPS6KA5 RPS6KA6 SGK1 SGK2 SGK3 SIK2 SPHK1 SPHK2 SRPK1 SRPK2 SRPK3 STK24 STK25 STK26 STK3 TAOK2 TBK1 TSSK1B TSSK2 TYK2 YES1 ZAP70

Column: mmc3.xlsx-Compound_28-KINASE
Caption: Supplemental Table S2
Genes (127): ACVR1 ACVR1B ACVR2B AKT1 AKT2 BMPR1A BRAF BTK CAMKK1 CAMKK2 CHEK1 CHEK2 CLK1 CLK2 CLK3 CLK4 CSF1R CSK DAPK1 DAPK3 DCLK2 DDR1 DMPK DYRK1A DYRK3 DYRK4 EEF2K EGFR FGFR1 FGFR3 FGFR4 GCK GRK2 GRK3 GRK5 GRK6 HIPK1 HIPK2 HIPK4 IGF1R INSRR IRAK1 IRAK4 ITK JAK1 JAK2 JAK3 KDR LIMK1 LRRK2 LTK MAP2K1 MAP2K3 MAP2K6 MAP3K10 MAP3K2 MAP3K20 MAP3K5 MAP3K9 MAP4K4 MAP4K5 MAPK1 MAPK10 MAPK9 MAPKAPK2 MAPKAPK3 MAPKAPK5 MARK1 MARK3 MELK MKNK1 MKNK2 MST1 NEK1 NEK4 NEK6 NEK9 NLK NUAK1 PAK1 PAK3 PAK4 PAK6 PASK PIM1 PKD1 PLK1 PLK2 PLK3 PRKAA1 PTK2 RIPK2 ROCK1 ROCK2 RPS6KA1 RPS6KA2 RPS6KA3 RPS6KA5 SGK1 SGK2 SGK3 SIK2 SLK SPHK1 SRPK1 SRPK2 SRPK3 STK16 STK17A STK24 STK25 STK26 STK3 STK33 TAOK2 TBK1 TEC TGFBR1 TNK2 TSSK1B TTK TXK TYK2 WEE1 WNK2 YES1 ZAP70
